Paper: PMC11052485
Gene lists read by software from the paper's tables and supplementary files (Rummagene). Names were converted to human gene symbols, whatever the organism studied; row order is not kept.

Column: metabolites-14-00228.nxml-Table_1-Disease
Genes (5): ACD, SCD, SLC40A1, IDUA, TMPRSS6
